Paper: PMC6880483
Source: Rummagene, which extracts columns of genes from supplementary tables. Genes are given as human symbols even where the study used another organism, and not in the table's order.

Column: 13293_2019_Article_265.nxml--Major_enzymes
Caption: variable in mice and include muricholic acids that are not present in healthy humans [1**3**]  Regulation of enzymes involved in bile acid synthesis by hormones and their respective hormone receptorsCYP7A1GPR30CYP8B1CYP27A1Androgens/androgen receptorCYP3A4AKR1D1
Genes (6): AKR1D1, CYP27A1, CYP3A4, CYP7A1, CYP7B1, CYP8B1

Column: 13293_2019_Article_265.nxml--Enzyme
Genes (6): AKR1D1, CYP27A1, CYP3A4, CYP7A1, CYP8B1, GPER1
